Paper: PMC6836411
Gene lists read by software from the paper's tables and supplementary files (Rummagene). Names were converted to human gene symbols, whatever the organism studied; row order is not kept.

Column: 12906_2019_Article_2709.nxml--Kinase
Caption: CuB was assessed using a radioactivity-based enzymatic assay against a kinase panel (Dundee profiling) [**1**]  Effect of cucurbitacin B (CuB) on protein kinase activities in a high-throughput screeningPHKIRAK4p38d MAPKCK2ERK2DAPK1PRK2PKADDR2MST2OSR1JAK2MINK1NEK6MEKK1NEK2aTGFBR1MNK2EPH-A2SIK3TESK1BTKMKK6PAK6EPH-A4MPSK1IRRp38g MAPKp38b MAPKPKCzLckEPH-B4EPH-B1CHK1
Genes (24): PAK4 NUAK1 PAK5 MAPK10 TSSK1B PIM1 PAK2 TTK CHEK2 HIPK2 YES1 CDK2 PIM3 DYRK1A ERBB4 MAPKAPK5 MAPK15 RPS6KB1 MARK4 MAP2K2 CAMK1 DYRK3 DYRK2 SYK

Column: 12906_2019_Article_2709.nxml--Kinase_1
Genes (24): CSK MAPK8 INSR EIF2AK3 PLK1 MAP4K3 MAPK7 SGK1 BRSK2 GCK MAP3K9 RPS6KA5 SIK2 STK11 PDK1 RIPK2 CLK2 MAP3K11 PIM2 MAP2K1 MAP4K5 MELK TBK1 MARK1

Column: 12906_2019_Article_2709.nxml--Kinase_2
Genes (28): MARK2 PDGFRA HIPK3 TTBK1 STK33 RPS6KA1 SRPK1 RPS6KA3 MARK3 WNK1 MAPK9 HIPK1 TTBK2 MKNK1 PTK6 STK26 PKD1 CDK9 TLK1 MAPK3 BRSK1 STK24 ULK2 MAP3K5 ZAP70 ULK1 TEK IRAK1

Column: 12906_2019_Article_2709.nxml--Unnamed_6
Genes (21): BTK NEK6 INSRR TGFBR1 PKN2 SIK3 MAPK1 MAP3K1 IRAK4 JAK2 DAPK1 MINK1 DDR2 MKNK2 STK3 MAP2K6 TESK1 PAK6 CHEK1 PHKA2 OSR1
